Paper: PMC8523849 (part 1 of 6)
Source: Rummagene, which extracts columns of genes from supplementary tables. Genes are given as human symbols even where the study used another organism, and not in the table's order.

Column: Table_8.XLSX-Table_8-1-Table_8-1_The_DEGs_in_T_cells_T_myeloid_cells_M_tumor_cells_C_and_fibroblasts_F_in_BC
Caption: in T cells and fibroblasts, and we mainly focused on myeloid and cancer cells (**Supplementary Table 8**)  Click here for additional data file
Genes (16): ALDOA HBB TPI1 LDHA TNFRSF18 TNFRSF4 STMN1 GZMB MIF TUBA1B ENO1 TBXT PGAM1 GAPDH PKM CXCL13

Column: Table_8.XLSX-Table_8-1-Unnamed_4
Caption: in T cells and fibroblasts, and we mainly focused on myeloid and cancer cells (**Supplementary Table 8**)  Click here for additional data file
Genes (67): PKM SPP1 IFI6 G0S2 PGAM1 SELENOP MT1G ISG15 ATF5 SLC40A1 MT2A IL4I1 MARCO IL1RN FBP1 FN1 IFI30 GAPDH S100A9 CLEC5A LGALS1 ENO1 ITM2B COXFA4L3 MT-ND3 FABP5 LDHA TPI1 PGK1 SOD2 SH3BGRL3 ACTB APOBEC3A SLC11A1 C1QB CCL2 FTH1 MIF HLA-DPA1 A2M MT1X MMP9 CXCL8 FOLR2 CSTB S100A10 CD74 ADM S100A8 VCAN HMOX1 ANPEP PLAUR HLA-DQA1 VIM SLC2A3 HLA-DPB1 C1QA BCL2A1 C1QC CCL7 S100A6 ALDOA ANXA2 TIMP1 CXCL10 PLIN2

Column: Table_8.XLSX-Table_8-1-Unnamed_8
Caption: in T cells and fibroblasts, and we mainly focused on myeloid and cancer cells (**Supplementary Table 8**)  Click here for additional data file
Genes (207): CEBPD P4HA1 APOD SESN3 MAST4 CHI3L1 ELOC VSTM2A S100A10 KRT14 NUPR1 PDIA6 PSD3 TPI1 CALR SERPINE2 PBX1 PTGDS DNAJB1 TAGLN2 CKS1B MGP PPIB ASS1 ANXA2 CRYAB SCD TKT FSCN1 SCRG1 ACTG2 ANGPTL4 SH3BGRL3 LGALS1 CXCL14 COL2A1 SLC25A5 NPW RHOB MLPH CSTB NAT1 FABP5 PLA2G2A MIF SOD3 CD24 S100A6 PRKACB MED13L CHI3L2 CYC1 PLAT TMEM45A GNAS PKIB CRABP1 GCSH ANKRD30A ASAH1 ACTB SQLE TAGLN CTTN COX6C JUN SCUBE2 SMIM22 GRINA TPRG1 SPAG16 FOSB MTDH AFF3 RPL7 TMED9 S100A11 RPL4 MT-CYB AR TIMP3 S100A9 PPP1R1B SLC7A2 YBX1 FASN TUBA1B MT-CO3 GSTP1 SPDEF GRIA2 CIRBP PKM BNIP3 ASPH RPL30 TSPO GAPDH RPS2 MT1X PTP4A2 COTL1 SNU13 PPDPFL PRDX1 SEC61G CHCHD7 LY6E RHOBTB3 TBC1D9 MRPL15 UBE2V2 SDC2 ISG15 NFKBIZ MUC1 EGR1 FSIP1 DUSP4 ESR1 PRDX4 ANKRD50 NDRG1 ARF1 PIP LDHB GEM LDLRAD4 ZG16B EVL EIF3E CCND1 KAT6B PRKDC ENY2 LGALS3 S100A13 MRPS30 KRT17 KDELR2 ACAN RPS26 EIF4EBP1 IFI6 ECRG4 HSF1 ALDOA ABHD2 TMSB10 RPS20 KCNC2 MFAP2 S100A8 S100A1 MRPL21 CPB1 LRP2 PABPC1 PCBP1 SLURP1 PCM1 TFF3 PTMS PUF60 S100A4 TPM2 TCEA1 MFGE8 LY6K NENF ITM2C MUCL1 ASCL1 MT-ND3 CRISPLD1 CTHRC1 DBI PHGR1 GATA3 RPL8 IFI27 LARP6 HMGA1 LDHA SLC39A6 CALML5 AHNAK TSPAN3 PFN1 KRT7 MT-ATP8 MT1E MT2A MARCKSL1 COXFA4L2 BGN IGF2 PRELP PGK1 VIM ENO1 IER2 MT-ND1 PPP1R16A SNAI2 BTG2 MT-ATP6

Column: Table_8.XLSX-Table_8-1-Unnamed_12
Caption: in T cells and fibroblasts, and we mainly focused on myeloid and cancer cells (**Supplementary Table 8**)  Click here for additional data file
Genes (19): ACTA2 RGS5 MIF CXCL9 TPI1 MT2A TAGLN COXFA4L2 MYL9 TIMP1 LDHA PGAM1 ALDOA ACTB APOD GAPDH ENO1 IFITM1 HLA-B

Column: Table_8.XLSX-8-2-Table_8-2_The_DEGs_in_T_cells_T_myeloid_cells_M_tumor_cells_C_and_fibroblasts_F_in_CRC
Caption: in T cells and fibroblasts, and we mainly focused on myeloid and cancer cells (**Supplementary Table 8**)  Click here for additional data file
Genes (20): TBXT TXNIP CCL4L2 MIF TPI1 STMN1 GZMB PGAM1 LDHA GNLY GZMA PKM GAPDH ALDOA ENO1 CCL20 ACTB CCL3 TUBA1B TNFRSF18

Column: Table_8.XLSX-8-2-Unnamed_4
Caption: in T cells and fibroblasts, and we mainly focused on myeloid and cancer cells (**Supplementary Table 8**)  Click here for additional data file
Genes (40): ENO1 MIF MMP1 LDHA PGAM1 SPP1 GAPDH FTH1 SELENOP MT1X PKM MT1G CXCL5 COXFA4L3 MMP12 FABP5 ALDOA ADM CSTB VIM GZMB CCL20 FBP1 IL1RN TIMP1 MT2A JCHAIN PLIN2 G0S2 TPI1 LGALS1 IL1B MARCO HERPUD1 CXCL8 INHBA PGK1 SLC40A1 CCL2 S100A10

Column: Table_8.XLSX-8-2-Unnamed_8
Caption: in T cells and fibroblasts, and we mainly focused on myeloid and cancer cells (**Supplementary Table 8**)  Click here for additional data file
Genes (22): PIGR S100P ENO1 S100A14 CKB LDHA SPINK4 PLCG2 KRT19 FABP1 NDRG1 ANXA2 PGK1 TPI1 ALDOA MIF CSTB GAPDH PKM SCD PGAM1 FXYD3

Column: Table_8.XLSX-8-2-Unnamed_12
Caption: in T cells and fibroblasts, and we mainly focused on myeloid and cancer cells (**Supplementary Table 8**)  Click here for additional data file
Genes (51): DDIT4 TNFRSF12A G0S2 CHI3L1 SERPINH1 TGFBI SLC16A3 PGAM1 PLAU TUBA1B IL24 FTH1 LOXL2 SPON2 MMP3 POSTN CXCL8 TIMP3 IER3 INHBA MMP11 MMP1 PDPN PKM PGK1 MT2A CTSB GAPDH SPARCL1 ENO1 MIF ALDOA COL10A1 IL11 TPI1 MGP IL6 TNC FN1 ADM CXCL1 CXCL3 CXCL6 TNFAIP6 CXCL5 LDHA TIMP1 COMP RGS5 ADIRF SOD2

Column: Table_8.XLSX-8-3-Table_8-3_The_DEGs_in_T_cells_T_myeloid_cells_M_tumor_cells_C_and_fibroblasts_F_in_LC
Caption: in T cells and fibroblasts, and we mainly focused on myeloid and cancer cells (**Supplementary Table 8**)  Click here for additional data file
Genes (34): IFITM3 CALCA CCL20 HBA1 JUNB TXNIP PGAM1 PKM TPI1 TUBB GZMB ALDOA TBXT PFN1 SPINK1 PAEP IL7R PCLAF MT2A FOS ACTB MT1X RANBP1 STMN1 LCN2 LDHA CXCR4 GAPDH TUBA1B MIF GNLY TNFRSF4 TNFRSF18 ENO1

Column: Table_8.XLSX-8-3-Unnamed_4
Caption: in T cells and fibroblasts, and we mainly focused on myeloid and cancer cells (**Supplementary Table 8**)  Click here for additional data file
Genes (41): CCL3 PLIN2 MMP9 COXFA4L3 MT2A PKM FABP4 CCL2 MS4A7 CXCL8 DDIT4 SLC2A3 MT1G ALOX5AP SLC40A1 MMP12 PGK1 LDHA SPP1 ALDOA C1QB G0S2 ENO1 CCL4 IL1RN ADM CFD GAPDH MIF TIMP1 FBP1 CCL18 TPI1 SELENOP PLTP MT1X C1QA CSTB PLAUR PDK4 MS4A6A

Column: Table_8.XLSX-8-3-Unnamed_8
Caption: in T cells and fibroblasts, and we mainly focused on myeloid and cancer cells (**Supplementary Table 8**)  Click here for additional data file
Genes (131): S100A16 TACSTD2 TIMP1 ANXA2 TALDO1 BLVRB TFF1 CDKN2A CD99 COMT SPINT2 SPINT1 PTGR1 RNASET2 SERPINA1 F3 SOX4 CPE TFPI EHF ASPH FGB TESC ENO1 GPRC5A ERO1A SMIM22 KRT19 SFTPB SFN LDHA SYNGR2 QSOX1 TNNC2 DDIT4 SACK1A SEMA3B IFI6 CXCR4 HLA-DRA CST3 C19orf33 ADM IFI27 CD74 IGFBP3 KRT6A SLPI HSPB1 AKR1C2 TUBA1A SAT1 LAMB3 CCL20 LCN2 NNMT RPL26 SPP1 DNAJA1 CD63 HLA-B ARLN CD55 P4HA1 S100A10 VEGFA AKR1B10 ERRFI1 AQP3 STAT1 CTSD NDRG1 CA12 PHPT1 RPS25 CD151 PTTG1IP KLK5 FGG PKM KRT7 AGR2 SRGN FGA CRIP1 S100P CSTB FKBP2 CTSB EEF1A1 PDZK1IP1 PAEP AREG SRD5A3 STMN1 SLC2A1 WSB1 TMEM141 S100A14 GPX4 BTG1 LGALS1 YBX1 CLDN7 TNFRSF12A SLC16A3 RBP1 CCND1 MIF S100A11 PLP2 IFI16 SFTA2 FABP7 MUC1 CDA KRT17 TUBB2B LGALS3 RHOB MSLN ANGPTL4 GBP1 MYDGF ALDOA NICOL1 COXFA4L3 KRT8 RPS6 JUN CTSL

Column: Table_8.XLSX-8-3-Unnamed_12
Caption: in T cells and fibroblasts, and we mainly focused on myeloid and cancer cells (**Supplementary Table 8**)  Click here for additional data file
Genes (44): ALDOA MIF MT2A PTX3 DDIT4 MGP TIMP1 SERPINE2 EEF1A1 GPX3 IL6 CCL2 LDHA ENO1 TUBB6 NBEAL1 CPE HNRNPA1 RPL41 MMP1 TUBA1B DEPP1 FTH1 RPS2 RPL17 TNFRSF12A MT1E ADM RGS5 PRSS23 GAPDH SERPINE1 TPI1 HILPDA PGK1 PGAM1 ANGPTL4 EIF5A NNMT MT-ND3 TGFBI RPL39 MT1X AREG

Column: Table_8.XLSX-8-4-Table_8-4_The_DEGs_in_T_cells_T_myeloid_cells_M_tumor_cells_C_and_fibroblasts_F_in_OV
Caption: in T cells and fibroblasts, and we mainly focused on myeloid and cancer cells (**Supplementary Table 8**)  Click here for additional data file
Genes (11): TPI1 JCHAIN PGAM1 MIF IL32 HBB SPP1 ENO1 TBXT CD74 LDHA

Column: Table_8.XLSX-8-4-Unnamed_4
Caption: in T cells and fibroblasts, and we mainly focused on myeloid and cancer cells (**Supplementary Table 8**)  Click here for additional data file
Genes (30): G0S2 LDHA COXFA4L3 TPI1 MT1G ALDOA LGALS1 SOD2 SELENOP FABP5 MT2A NUPR1 MIF PKM CCL20 RNASE1 S100A8 VIM ENO1 SPP1 TIMP1 CTSL MT1X S100A9 GAPDH S100A10 PGK1 CSTB FN1 PLIN2

Column: Table_8.XLSX-8-4-Unnamed_8
Caption: in T cells and fibroblasts, and we mainly focused on myeloid and cancer cells (**Supplementary Table 8**)  Click here for additional data file
Genes (15): COXFA4L2 ENO1 AKAP12 GAPDH TPPP3 IGF2 CAPS BNIP3 S100A9 ALDOA MT1X MIF PGK1 LDHA TPI1

Column: Table_8.XLSX-8-4-Unnamed_12
Caption: in T cells and fibroblasts, and we mainly focused on myeloid and cancer cells (**Supplementary Table 8**)  Click here for additional data file
Genes (13): GAPDH LDHA TPI1 ENO1 KRT19 TGFBI MIF STAR KRT18 SLPI HP ANXA2 TIMP1

Column: Table_8.XLSX-8-5-Table_8-5_The_DEGs_in_T_cells_T_myeloid_cells_M_tumor_cells_C_and_fibroblasts_F_in_PDAC
Caption: in T cells and fibroblasts, and we mainly focused on myeloid and cancer cells (**Supplementary Table 8**)  Click here for additional data file
Genes (53): TUBA1B CTSC CKLF CCL4 GZMA TBXT SH3BGRL3 CALR GAPDH TNFRSF18 PSME2 PKM RPL21 LAG3 ENO1 ACTB MIF IL7R PFN1 S100A4 SRGN CXCL13 LGALS1 IL2RA DUSP4 ALDOA H2AZ1 MYL6 FABP5 RBPJ RPS4Y1 GNLY RPL34 STMN1 PGK1 RPS27 TPI1 RPL3 CD7 BATF GZMB LDHA TNFRSF4 TUBB PGAM1 CTLA4 IL32 ID2 CRIP1 NKG7 MT2A RGS1 RANBP1

Column: Table_8.XLSX-8-5-Unnamed_4
Caption: in T cells and fibroblasts, and we mainly focused on myeloid and cancer cells (**Supplementary Table 8**)  Click here for additional data file
Genes (50): RETN BCL2A1 SLC2A3 CXCL8 PGAM1 CD74 ALOX5AP ALDOA G0S2 CTSD SPP1 FBP1 MT1X LGALS1 NUPR1 TPI1 FTH1 CTSL IL1RN LDHA HLA-DPB1 COXFA4L3 MT2A TIMP1 GAPDH MARCO SOD2 ISG15 CSTB HLA-DQA1 CXCL2 FTL PLAUR RNASE1 MT1G CTSB IFI6 S100A10 CCL20 PKM ENO1 MIF CXCL3 FCER1A CCL2 CCL3 PGK1 PLIN2 CCL7 ADM

Column: Table_8.XLSX-8-5-Unnamed_8
Caption: in T cells and fibroblasts, and we mainly focused on myeloid and cancer cells (**Supplementary Table 8**)  Click here for additional data file
Genes (53): RPS4Y1 CSTB LGALS1 EGLN3 RPL10 RPS16 NDRG1 CTSE MT1G GAPDH LDHA TXNIP S100A8 ALDOA MT1M ANGPTL4 FTH1 S100A9 ADM IGFBP2 SERPINA1 REG4 LGALS4 NTS MT1X LYZ TM4SF4 FABP1 SLC16A3 ERO1A CRABP2 ENO1 KRT7 COX6B1 FXYD3 S100A2 ARLN LSR ZFP36 COXFA4L2 PGK1 PKM TPI1 PHGR1 SLC2A1 MIF CLDN3 MUCL3 SUPT5H FXYD5 RNASET2 TFF1 PLAT

Column: Table_8.XLSX-8-5-Unnamed_12
Caption: in T cells and fibroblasts, and we mainly focused on myeloid and cancer cells (**Supplementary Table 8**)  Click here for additional data file
Genes (29): PGAM1 GSN PGK1 GJB2 MIF C7 RPS4Y1 ADM MT-ND3 GAPDH DDIT4 LDHA MT-ND1 ALDOA SFRP4 APOD SPARCL1 ENO1 MGP C3 CTRB2 HILPDA MT2A TGFBI MT-CYB A2M FTH1 SOD3 TPI1

Column: Table_8.XLSX-8-6-Table_8-6_The_DEGs_in_T_cells_T_myeloid_cells_M_tumor_cells_C_and_fibroblasts_F_in_SCC
Caption: in T cells and fibroblasts, and we mainly focused on myeloid and cancer cells (**Supplementary Table 8**)  Click here for additional data file
Genes (39): TPI1 LTB PCNA PTTG1 GAPDH DUSP1 RAN FEN1 RRM2 MCM7 IL2RA RANBP1 SIVA1 DNAJC9 MIF ENO1 KRT16 GZMH S100A2 H4C3 H1-4 H2AZ1 LDHA HMGB2 TUBB TYMS CXCR4 ALDOA PGAM1 KRT14 FABP5 PCLAF TK1 TBXT ZWINT TUBA1B PKM STMN1 DUT

Column: Table_8.XLSX-8-6-Unnamed_4
Caption: in T cells and fibroblasts, and we mainly focused on myeloid and cancer cells (**Supplementary Table 8**)  Click here for additional data file
Genes (71): C1QB MS4A6A HSPA1A HSP90AA1 LGALS1 CXCL14 BIRC3 C1QA PTGS2 KRT5 ADM CXCL9 RNASE1 CCL20 LDHA ERO1A SLC2A1 SPP1 MMP9 DNAJB1 NDRG1 HSPA1B MIF CCL19 KRT16 G0S2 TIMP1 MT2A CXCL2 HSPH1 CEBPB HILPDA CXCL8 GPNMB NUPR1 TPI1 KRT14 PGK1 CCL4 CSTB S100A10 ENO1 PLAUR IL1RN HK2 SFN CCR7 COXFA4L3 GAPDH INHBA S100A2 CXCL10 IL1B HSPA6 HSPB1 TMEM176B CXCL3 SLC2A3 VEGFA DDIT4 BNIP3L SOD2 MARCKSL1 CCL3 PLIN2 KRT6A FSCN1 MNDA ALDOA CA2 IER3

Column: Table_8.XLSX-8-6-Unnamed_8
Caption: in T cells and fibroblasts, and we mainly focused on myeloid and cancer cells (**Supplementary Table 8**)  Click here for additional data file
Genes (93): KRTDAP PRXL2A MIF ANXA3 TXN ODC1 PGK1 ISG15 ITGA6 GBP1 APOE CCNB1 PGAM1 RPL13A LGALS1 KRT16 TPM4 CALML5 IFIT3 ENO1 EGR1 ACTB KRT6B NDRG1 NOP53 SFN CCL2 PTTG1 SPRR1B KRT10 TUBA1B H1-2 CCT5 TUBB4B KRT6A CLIC1 KRT6C FSCN1 S100A9 PRELID1 CASP14 LDHA TUBA1C MT-ND3 CAV1 ITGB1 ANXA1 KRT1 H2BC12 ALDOA DEFB1 S100A8 GAPDH CXCL11 S100A2 LMO4 WARS1 IGFBP6 DDIT4 IGFBP3 IFI6 H2AZ1 PHLDA2 SH3BGRL3 SERPINB5 ADIRF TNFRSF12A S100A10 EEF1A1 CDKN2A SLC2A1 BSG TUBB6 FOS MMP1 S100A11 RPL36A DAPL1 TPI1 PKM COXFA4L2 ADM CCL5 TXNIP FGFBP1 ISG20 IGFL1 CXCL10 KRT15 GJB2 PI3 TXNDC17 LTF

Column: Table_8.XLSX-8-7-Table_8-7_The_DEGs_in_hypoxia_samples_across_26_cancer_types
Caption: in T cells and fibroblasts, and we mainly focused on myeloid and cancer cells (**Supplementary Table 8**)  Click here for additional data file
Genes (495): DHCR24 ADM ACOT7 TUBA4A CCNF KIF18B AURKB HBEGF ENO1 LGALS1 SHMT2 DUSP5 EGLN3 OSM CCNB1 SLC2A5 TNS4 NKX2-8 ADORA2B KIF2C IL1B BOP1 IL1R2 RAET1G EIF4EBP1 GJB6 ACTN1 TAGLN2 CDCA5 MMP10 IVL UCN2 MMP1 DIAPH3 MMP8 MMP13 CCT5 SEC14L2 HES7 KIF4A TREM1 RPL39L CRYBG2 RIN1 TRIB3 SHCBP1 IL36G B3GNT4 BIRC5 TYMS CA2 COL10A1 SPP1 APOBEC3A KLK7 GZMB RNASE7 CAV1 CDCA3 CCL8 ITGB6 S100A2 ITGB4 PBK GTSE1 CXCL6 IGFL1 IL1RN POSTN ZBED2 CASP14 DCUN1D5 TNFRSF12A LAMB3 IGFL2 CPA4 RAET1E HCAR3 MCEMP1 TRIM16 PI3 RAD54L CDA ME1 PPP1R14B MCM10 UBE2T ARTN ORC1 ADA KRT81 IL1RAP OSMR IL6 COXFA4L3 NCAPH WARS1 SPHK1 MCM4 APCDD1L TUBB6 CENPW HS3ST3A1 RHOV TUBA1C PLAU BAK1 GJB3 GUCA1A TMEM45A B4GALNT1 F3 TGFA INHBA MYBL2 CDCA2 SMIM3 SKA1 SLC6A8 KLK8 GJB5 NEK2 JPT1 APOL1 MALL FOXC2 KRT16 ANXA2 LDHA GNA15 MYEOV IFI27 TUBA1B PKP1 STC2 UHRF1 PDZK1IP1 NEFL UBE2S CSF2 RAN SIGLEC12 STC1 KRT80 MTFP1 SLC18A3 SACK1B S100P CCNB2 RAB38 TGM5 HCAR2 CDK1 PIMREG TPI1 IL36B CCK FOLR3 POLR3G PLA2G4D NEIL3 AK4 FGFBP1 IER3 CDCP1 IGFL3 SERPINB4 SERPINB2 PLOD2 CHRNA9 TNFAIP6 LY6D AREG IL11 LY6E S100A8 P4HA1 PITX1 CDKN2A EPHA2 LMNB1 CA9 NMB MAD2L1 HSPA6 ECE2 KIF20A SPRR2D PCSK9 C5orf46 TEAD4 ERO1A CD70 GPR87 SPRR1B KLC3 DHCR7 LOX PKMYT1 IBSP CSTA ACTBL2 E2F2 PFKFB4 LDLR S100A4 LAMC2 NDRG1 PGM1 SCD SEMA7A PAEP ICAM5 KRT6C ULBP2 TPX2 ALOXE3 TMEM40 NOCT FOSL1 FST OIP5 VSNL1 SPC25 APLN CDC6 SLC25A5 LIF FN1 PYGL CDKN1A TRIM29 POC1A UPP1 F12 SERPINE1 GSDMC S100A9 TGFB1 HES2 CKS1B CST6 ARSI MMP14 AURKA FGF5 H2AZ1 COL11A1 CLSPN AHNAK2 CXCL5 CCNA2 CCNA1 FOXM1 PTHLH SERPINB3 MMP9 NRN1 PTTG1 MMP11 SLC16A3 PDPN PLAUR PGD DSC2 DEPDC1 MMP3 HK2 NCAPG OASL CDCA8 LYPD3 SLC7A11 CD109 DDIT4 CNFN CCL13 NUSAP1 TNC PLOD1 EXO1 ANXA8 LY6K SLC11A1 PPBP CENPA MKI67 AIM2 TYMP IL36RN LMNB2 CLEC5A SLCO4A1 MELK PRR11 TLCD3A ASF1B ITGA3 PFKFB3 HTR7 RAET1L TFRC SACK1D WNT10A PNP BNIP3 XIRP1 CDC45 FPR1 TNNT1 KIF18A IL1A MMP12 CDT1 RGS20 BCL2A1 TNFSF9 KYNU HMGA2 CKAP2L TNFRSF10D FABP5 SEC61G NXPH4 S100A10 TMEM158 CXCL1 CALML3 MCM2 EREG BHLHE40 PFKP NAMPT APOBEC3B SEMA4B PKM KRT14 SLC7A5 KIAA1549L PGAM1 PGK1 KISS1R SYT12 ANGPTL4 EDN2 HMMR PDK1 CREG2 KRT19 GJB4 SLAMF9 PLK1 CKS2 DEPDC1B CEMIP KRT6A G6PD LOXL2 KLK10 RHOD PADI1 TRIML2 ERRFI1 CDH3 ISG15 GJB2 CTHRC1 CAVIN3 NPBWR1 GAPDH COXFA4L2 MDFI TGFBI SLC2A3 ULBP3 ANXA8L1 CLMB MCUB C2CD4A SAPCD2 PHLDA2 ADGRF4 SERPINB5 KLK6 NTSR1 ANXA1 S100A12 S100A7 KRT17 P2RY6 FAT2 KRT75 CRCT1 FOXD1 ITGA5 TMEM132A IGFBP3 BUB1B GINS2 SPRR1A SPRR3 ALDOA DSC3 SERPINH1 TUBB3 NCCRP1 FPR2 ANKRD37 CCL26 CHST2 SBSN CA12 PLP2 IRX4 MCHR1 PTPRN KPNA2 SPAG4 CDC20 COL7A1 MIF GPI KIFC1 GSTP1 MT2A PMAIP1 S100A16 HILPDA P4HA2 PLEK2 SLC6A15 TRIP13 BARX1 MYC CYP24A1 BMAL2 CEP55 TK1 PERP SLC16A1 ENO2 RAD51 PLIN2 ALDOC DSG3 CENPM PKP3 FSCN1 NME2 CXCL8 LGALS7B TKT ANLN GAL SPOCD1 SERPINB7 CCL7 NMU PNCK STEAP1B PPP2R2C KIF23 PPFIA4 SACK1A PTGES MT1X PTGS2 HAS3 SDC1 FIBCD1 CALB2 DLGAP5 RRM2 CDKN3 SLC2A1 CENPN KRT6B KRT5 NKX2-5 KLK5 SFN HASPIN SH2D5 CLCA2 DMBX1 TM4SF19 TACC3 E2F7 SLC38A5 S100A3 IL20RB HMGA1 CDCA4 VEGFA A2ML1

Column: Table_7.XLSX-Table_7-1-Unnamed_4
Caption: correlated with TNFRSF12A in cancer cells across CRC, LC, and SCC (Figure 5A and **Supplementary Table 7**)  Click here for additional data file
Genes (37): CCND1 KDR TGFBR1 JUNB PKM SMAD2 TGFA PVR NETO2 TGFBI TGFB2 HIF1A NFKB2 CCL2 TGFB1 ITGA5 NFKB1 SPP1 CCL5 TRAF2 IL6 VEGFA CDH1 STAT1 CXCL8 LDHA SLC2A1 SERPINE1 CXCL1 SNAI2 IL1A TIMP1 SMAD3 EDN1 ENO2 PDGFA MMP2

Column: Table_7.XLSX-7-2-Unnamed_4
Caption: correlated with TNFRSF12A in cancer cells across CRC, LC, and SCC (Figure 5A and **Supplementary Table 7**)  Click here for additional data file
Genes (47): LDHA MMP14 JAG1 MMP2 P4HA1 EPAS1 ITGB1 BGN AGRN CXCL8 ENO2 COL6A2 STAT3 TIMP1 TWIST1 TGFBI ZEB1 MMP9 IL1A VEGFA NFKB1 SDC1 ZEB2 ITGA5 SDC4 VIM LAMC1 PGK1 TWIST2 CDH1 LAMP1 SLC2A1 ROCK2 CD44 IL6 CD63 COL6A1 CXADR SNAI2 GPNMB SLC3A2 SNAI1 BSG KDR LAMB2 HSPG2 FGFR1

Column: Table_5.XLSX-Table_5-1-Unnamed_4
Caption: between different cell subtypes using potential ligand–receptor (L–R) pair interactions (Supplementary Figure 4A and **Supplementary Table 5**)  Click here for additional data file
Genes (51): HEBP1 CD99 BMP2 PGF ERBB3 LTB INS CD55 FGFR2 BMP7 GAS6 ANXA1 CXCL9 PTN FAM3C LGALS9 EFNA1 TGFB1 SPP1 HLA-DPB1 EFNA4 JAG2 ENTPD1 MIF GDF11 WNT4 KLRB1 TNFSF10 APP MDK COPA CCL5 EFNA5 TIMP1 NRG1 JAG1 FAM3B EFNB1 WNT5A CKLF SIRPA CD44 VEGFA SEMA3C IGF2 GRN TNFSF13B EGFR BMP4 EPHB2 FGFR4

Column: Table_5.XLSX-Table_5-1-Unnamed_5
Caption: between different cell subtypes using potential ligand–receptor (L–R) pair interactions (Supplementary Figure 4A and **Supplementary Table 5**)  Click here for additional data file
Genes (56): HLA-DPB1 CD44 FZD6 ANTXR1 EPHA2 PTPRS TNFRSF1A CD40 LSR FCGR2A FZD3 FPR3 PTPRK NOTCH3 MET NRP2 IGF1R CD47 SLC1A5 INSR PLXNB2 HBEGF ADORA2B XPR1 LRP6 TFRC NETO2 LRP1 TNFRSF14 EPHB1 DAG1 CLEC2D EPHB6 LRP5 CD46 IGF2R FGFR3 NRG1 PILRA LAMP1 LTBR EPHB2 EFNB2 CD74 ADGRE5 TNFRSF10B AXL ACKR4 FGFR2 FPR1 SORL1 EPHA4 EGFR HLA-C CD83 CXADR

Column: Table_5.XLSX-5-2-Unnamed_4
Caption: between different cell subtypes using potential ligand–receptor (L–R) pair interactions (Supplementary Figure 4A and **Supplementary Table 5**)  Click here for additional data file
Genes (15): LGALS9 GRN HBEGF GAS6 JAG1 FAM3C EFNB2 SPP1 EFNA1 APP DLL4 INS IGF2 COPA SELE

Column: Table_5.XLSX-5-2-Unnamed_5
Caption: between different cell subtypes using potential ligand–receptor (L–R) pair interactions (Supplementary Figure 4A and **Supplementary Table 5**)  Click here for additional data file
Genes (20): IGF1R INSR SLC1A5 NOTCH3 TNFRSF1A CD44 MET NOTCH2 DAG1 PTPRK EPHA2 AXL LAMP1 CD74 EPHB1 MRC2 CD46 EPHA4 CXADR CD47

Column: Table_5.XLSX-5-2-Unnamed_10
Caption: between different cell subtypes using potential ligand–receptor (L–R) pair interactions (Supplementary Figure 4A and **Supplementary Table 5**)  Click here for additional data file
Genes (12): CXCL1 AREG COPA GRN EFNA1 APP FAM3C MIF LGALS9 VEGFA CCL5 INS

Column: Table_5.XLSX-5-2-Unnamed_11
Caption: between different cell subtypes using potential ligand–receptor (L–R) pair interactions (Supplementary Figure 4A and **Supplementary Table 5**)  Click here for additional data file
Genes (13): INSR KDR CD74 LAMP1 FLT1 ICAM1 EPHA4 ACKR1 TNFRSF1A TNFRSF10D PTPRK HLA-C NRP1

Column: Table_5.XLSX-5-3-Unnamed_4
Caption: between different cell subtypes using potential ligand–receptor (L–R) pair interactions (Supplementary Figure 4A and **Supplementary Table 5**)  Click here for additional data file
Genes (18): NRG1 HLA-F ANXA1 AREG APP MDK CD47 COPA RPS19 LGALS9 FAM3C GRN CD99 GAS6 SPP1 PGF VEGFA MIF

Column: Table_5.XLSX-5-3-Unnamed_5
Caption: between different cell subtypes using potential ligand–receptor (L–R) pair interactions (Supplementary Figure 4A and **Supplementary Table 5**)  Click here for additional data file
Genes (22): CD44 LAMP1 FPR1 NRP2 CD74 LILRB1 MS4A4A HAVCR2 LRP1 C5AR1 FPR2 NRP1 PILRA LSR ICAM1 AXL CXADR SIRPA LILRB2 HLA-C EGFR SORT1

Column: Table_5.XLSX-5-4-Unnamed_4
Caption: between different cell subtypes using potential ligand–receptor (L–R) pair interactions (Supplementary Figure 4A and **Supplementary Table 5**)  Click here for additional data file
Genes (31): SELL FAM3C ICAM1 CXCL16 IL1RN CCL19 HBEGF TNFSF12 CCL21 PDCD1LG2 LAIR1 SIRPA CXCL10 CXCL12 TNF SPP1 TNFSF13 OGN MIF LGALS9 CXCL11 GRN CCL20 CXCL9 IL1B BST2 APP COPA TNFSF13B CD274 IL15

Column: Table_5.XLSX-5-4-Unnamed_5
Caption: between different cell subtypes using potential ligand–receptor (L–R) pair interactions (Supplementary Figure 4A and **Supplementary Table 5**)  Click here for additional data file
Genes (26): ITGAL LILRB4 CXCR4 TFRC CCR7 IL15RA PDCD1 LILRA4 HAVCR2 PTGER4 CXCR3 LAMP1 ICOS HLA-DRB1 TNFRSF14 CD47 CD74 TNFRSF1B TNFRSF1A CD44 TNFRSF25 CXCR6 HLA-DPB1 SELPLG HLA-C FAS

Column: Table_3.XLSX-Table_3-1-Hallmark
Caption: in a previous study (Guo et al., 2018). All gene signatures are listed in **Supplementary Table 3**  Click here for additional data file
Genes (200): CD83 TNC IL6ST NFKBIE PHLDA2 CCNL1 TNFAIP2 SIK1 IL23A LITAF BCL6 PPP1R15A BIRC3 TSC22D1 DRAM1 SLC2A3 NFAT5 CSF2 EGR3 CCL20 PTGER4 OLR1 DUSP4 CCL5 PHLDA1 KLF9 JAG1 SDC4 F2RL1 RCAN1 IL6 NR4A3 PLPP3 TRIP10 EIF1 IFNGR2 NINJ1 HBEGF ICOSLG EDN1 RELB IRS2 SERPINB2 CXCL1 TIPARP RNF19B TUBB2A MAFF CFLAR G0S2 TNFAIP6 PMEPA1 B4GALT5 SERPINE1 CXCL10 IL7R ETS2 DUSP2 ACKR3 MCL1 JUNB EGR2 PLEK FJX1 IER5 GADD45B IER2 ATF3 SLC2A6 ZBTB10 CXCL11 TNF ZC3H12A PTX3 CDKN1A TRAF1 PTGS2 SOD2 SPSB1 MARCKS MAP3K8 DENND5A GFPT2 KLF6 CD69 BTG3 TGIF1 SGK1 HES1 SPHK1 FOSL1 TNFAIP3 FOSB PTPRE IL1B SNN INHBA PLK2 GPR183 ABCA1 STAT5A ID2 BMP2 BTG2 TAP1 NFKB2 NFKBIA CXCL2 SMAD3 MSC TANK SOCS3 IER3 NFKB1 SLC16A6 MAP2K3 CEBPB BCL3 PDLIM5 AREG B4GALT1 TNFSF9 BIRC2 IL12B ICAM1 KLF2 NFIL3 TNFAIP8 F3 NAMPT FOS SERPINB8 CD44 LDLR TLR2 BTG1 CXCL3 EFNA1 PLAUR CEBPD KLF4 JUN CCL4 EGR1 RHOB IL18 SAT1 GEM NFE2L2 RELA IL1A GCH1 NR4A2 BCL2A1 CSF1 PNRC1 LAMB3 TRIB1 TNIP2 MXD1 DUSP5 FOSL2 CCN1 CXCL6 DUSP1 SQSTM1 IFIT2 IFIH1 TNIP1 RIGI BHLHE40 FUT4 CLCF1 CD80 PANX1 KYNU RIPK2 KDM6B NR4A1 PER1 REL ATP2B1 VEGFA IRF1 CCRL2 TNFRSF9 CCL2 IL15RA LIF KLF10 CCND1 ZFP36 PFKFB3 YRDC EHD1 GADD45A MYC PDE4B PLAU DNAJB4

Column: Table_3.XLSX-Table_3-1-Unnamed_1
Caption: in a previous study (Guo et al., 2018). All gene signatures are listed in **Supplementary Table 3**  Click here for additional data file
Genes (200): UGP2 TPI1 P4HA2 AK4 FAM162A HK1 HK2 PFKP SDC2 AMPD3 INHA GAPDH KLF6 PGM1 NFIL3 PPP1R3C BCAN SLC37A4 KLF7 TPST2 P4HA1 DDIT3 IL6 S100A4 NCAN PGM2 EFNA3 SDC4 CDKN1B TMEM45A CCN5 GAA DCN PKLR TES PGF NDST2 SCARB1 SDC3 F3 GAPDHS MAP3K1 IDS PPFIA4 PPARGC1A PLAUR CHST2 B4GALNT2 ALDOA GYS1 SIAH2 ENO2 TGFB3 BTG1 MT1E SELENBP1 MXI1 PFKL CITED2 HOXB9 CCNG2 PFKFB3 EFNA1 NR3C1 LDHC NEDD4L ALDOB BNIP3L TIPARP ZNF292 JMJD6 CASP6 BCL2 B3GALT6 SLC25A1 KLHL24 FOS PDK1 DPYSL4 BRS3 TNFAIP3 CSRP2 XPNPEP1 LXN PDK3 SAP30 ATP7A ZFP36 FOSL2 VEGFA PIM1 TPD52 CCN2 HSPA5 CAV1 ANKZF1 IGFBP3 MIF ACKR3 KDELR3 SRPX HAS1 DTNA NDST1 PRKCA PDGFB ALDOC GLRX LOX BHLHE40 CCN1 CP GPC4 PCK1 MYH9 LALBA ATF3 GPC1 PAM SLC6A6 SLC2A3 COL5A1 CDKN1A PHKG1 PLAC8 PGK1 CAVIN3 PGAM2 DDIT4 SLC2A5 KDM3A ANXA2 ADM TKTL1 GBE1 ETS1 GPI BGN KIF5A PLIN2 RRAGD RORA VHL GCNT2 EDN2 ADORA2B GCK PPP1R15A STC1 PRDX5 CAVIN1 PKP1 ANGPTL4 STC2 CHST3 SLC2A1 HMOX1 RBPJ HDLBP TPBG JUN AKAP12 EXT1 TGFBI ENO1 LARGE1 EGFR ERRFI1 CA12 NOCT NAGK IRS2 WSB1 ERO1A GRHPR ENO3 GALK1 FBP1 MT2A HEXA SULT2B1 HACL2 SERPINE1 PNRC1 IGFBP1 CDKN1C LDHA HS3ST1 PYGM DUSP1 MAFF ISG20 CXCR4 IER3 TGM2 STBD1 GPC3 FOXO3 VLDLR NDRG1

Column: Table_3.XLSX-Table_3-1-Unnamed_2
Caption: in a previous study (Guo et al., 2018). All gene signatures are listed in **Supplementary Table 3**  Click here for additional data file
Genes (74): ANTXR2 CTNNB1 GPX8 SC5D MVD LGALS3 FASN PDK3 ALCAM EBP GUSB IDI1 ABCA2 NSDHL ANXA13 DHCR7 CXCL16 ECH1 ACSS2 CYP51A1 PNRC1 FBXO6 ACAT2 HMGCS1 SREBF2 FDPS MVK ETHE1 CPEB2 ACTG1 CHKA STARD4 LDLR PLSCR1 SCD AVPR1A NIBAN1 GLDC LGMN TMEM97 LSS GNAI1 GSTM2 TM7SF2 FABP5 SQLE ANXA5 PCYT2 TRIB3 CLU FDFT1 S100A11 PMVK ATXN2 HSD17B7 SEMA3B LPL PLAUR FADS2 MAL2 TP53INP1 HMGCR JAG1 CBS ATF5 TNFRSF12A NFIL3 PPARG STX5 ADH4 ATF3 ALDOC CD9 ERRFI1

Column: Table_3.XLSX-Table_3-1-Unnamed_3
Caption: in a previous study (Guo et al., 2018). All gene signatures are listed in **Supplementary Table 3**  Click here for additional data file
Genes (199): PCGF5 TSC1 SHROOM2 RASA1 FBXO5 KATNA1 CEP72 PLEKHG2 DLGAP5 ROCK1 RAB3GAP1 KIF11 PAFAH1B1 RALBP1 RICTOR BIN1 KIF15 ARHGEF3 MAP3K11 INCENP KIFAP3 CNTROB TPX2 PLK1 RASA2 MID1IP1 KIF4A CDC27 ARHGDIA LLGL1 CTTN TOP2A LRPPRC WASF2 MAP1S CYTH2 YWHAE SUN2 CDC42EP2 RAPGEF6 CPAP BCAR1 SPTAN1 ESPL1 RHOF FGD4 PIF1 MYH10 ABR CDK1 CEP192 MYO1E CDK5RAP2 OPHN1 LATS1 BCL2L11 CCDC88A NET1 ITSN1 SEPTIN9 FARP1 CDC42EP4 RASAL2 HOOK3 STK38L ARHGEF12 PCNT KIF3C ARFGEF1 SPTBN1 KNTC1 SHROOM1 SMC1A FLNA FSCN1 NUMA1 DOCK4 TUBD1 CEP250 CDC42EP1 CLASP1 CCNB2 TRIO TAOK2 WASF1 KIF1B WASL KATNB1 DLG1 NF1 SSH2 UXT CLIP2 MARK4 SORBS2 PREX1 NDC80 LMNB1 TTK CD2AP DOCK2 ARFIP2 PRC1 AURKA GEMIN4 ARHGAP5 MYH9 ALMS1 CNTRL DYNLL2 GSN CDC42BPA ARHGAP4 RANBP9 ARL8A PPP4R2 SOS1 BRCA2 SYNPO HDAC6 MARCKS SAC3D1 BIRC5 STAU1 SMC3 TLK1 ANLN CEP131 BCR CENPE ABI1 ARHGEF7 ATG4B EZR DST CDC42 TUBGCP5 NIN EPB41 ACTN4 KIF2C ARHGAP27 NCK2 TUBA4A ARHGEF2 RABGAP1 CENPF DYNC1H1 ABL1 ARHGEF11 TUBGCP6 APC SMC4 KLC1 CLIP1 NUSAP1 NEK2 ARAP3 ARHGAP29 MYO9B NEDD9 TUBGCP2 RFC1 KIF22 RHOT2 TIAM1 FLNB CKAP5 NOTCH2 KIF5B RACGAP1 BUB1 KIF20B MAPRE1 PALLD AKAP13 PKD2 PCM1 KIF3B ARF6 SASS6 ALS2 RAPGEF5 TBCD FGD6 KIF23 PXN KPTN CSNK1D PDLIM5 ECT2 CAPZB TUBGCP3 NCK1 MID1 VCL CEP57 EPB41L2 ARHGAP10

Column: Table_3.XLSX-Table_3-1-Unnamed_4
Caption: in a previous study (Guo et al., 2018). All gene signatures are listed in **Supplementary Table 3**  Click here for additional data file
Genes (42): NCSTN CTNNB1 HDAC2 FRAT1 CUL1 FZD1 KAT2A WNT6 PPARD HEY1 NOTCH1 DVL2 SKP2 JAG1 DKK1 TP53 TCF7 PSEN2 MYC PTCH1 NOTCH4 CCND2 NUMB CSNK1E WNT5B FZD8 GNAI1 LEF1 WNT1 DLL1 AXIN1 DKK4 NKD1 HEY2 HDAC5 RBPJ HDAC11 AXIN2 NCOR2 ADAM17 JAG2 MAML1

Column: Table_3.XLSX-Table_3-1-Unnamed_5
Caption: in a previous study (Guo et al., 2018). All gene signatures are listed in **Supplementary Table 3**  Click here for additional data file
Genes (54): ARID4B FURIN PPM1A SMAD6 KLF10 LEFTY2 BMP2 SKIL THBS1 FNTA CTNNB1 WWTR1 TGIF1 HIPK2 LTBP2 BCAR3 CDKN1C CDH1 SLC20A1 PPP1R15A TGFBR1 XIAP SMURF2 NOG PMEPA1 CDK9 SKI SMURF1 MAP3K7 SMAD1 ACVR1 ID1 IFNGR2 APC BMPR1A RHOA SPTBN1 ID2 SMAD3 JUNB HDAC1 FKBP1A PPP1CA NCOR2 TJP1 ID3 RAB31 SMAD7 TGFB1 UBE2D3 ENG TRIM33 SERPINE1 BMPR2
